Paper: PMC9898037
Gene lists read by software from the paper's tables and supplementary files (Rummagene). Names were converted to human gene symbols, whatever the organism studied; row order is not kept.

Column: 41375_2022_1802_MOESM2_ESM.xlsx-Supplemental_Table_S3-Supplemental_Table_S3_Distribution_of_mutations_in_recurrently_mutated_genes_in_relation_to_other_markers; 41375_2022_1802_MOESM2_ESM.xlsx-Supplemental_Table_S4-Supplemental_Table_S4_Hotspot_mutations_and_their_relative_frequencies_in_the_studied_cohort
Caption: Our cohort included 4580 patients with CLL from 26 European centers (Supplementary Table **S1**)  Supplemental Tables
Genes (8): POT1 SF3B1 XPO1 TP53 NOTCH1 NFKBIE BIRC3 EGR2
